Paper: PMC11671244
Source: Rummagene, which extracts columns of genes from supplementary tables. Genes are given as human symbols even where the study used another organism, and not in the table's order.

Column: PHY2-12-e70091.nxml-TABLE_2-Unnamed_0
Genes (26): RNASE3, CA13, CDHR5, APLP1, CHRDL2, NPDC1, NECTIN2, ARG1, CTSH, CCDC80, TYMP, GHRL, LRP11, CTSO, APEX1, GLRX, SNAP23, SDC4, KLK10, ALDH1A1, FAM3C, CRKL, FBP1, ANXA11, NADK, MCFD2

Column: PHY2-12-e70091.nxml-TABLE_3-Unnamed_0
Genes (24): APLP1, SOST, QDPR, GAL, NECTIN2, APEX1, CRKL, ENO2, CA13, FKBP4, LRIG1, CANT1, SDC4, SERPINB6, FBP1, DPP7, THOP1, SNAP23, CHRDL2, LRP11, CCDC80, CD164, NADK, CTSH

Column: PHY2-12-e70091.nxml-TABLE_4-Unnamed_0
Genes (20): ANGPT2, CANT1, QDPR, SOST, ENO2, THOP1, ALDH1A1, CD164, GHRL, NQO2, CA13, COMT, CHRDL2, DPP7, CTSH, CLUL1, SDC4, FKBP4, CCDC80, LRP11

Column: PHY2-12-e70091.nxml-TABLE_5-Protein_symbol; PHY2-12-e70091-s002.xlsx-Sheet_1-Supplementary_Table_2_Correlation_analysis_between_metabolism-related_DEPs; PHY2-12-e70091-s002.xlsx-Sheet_1-Unnamed_1; PHY2-12-e70091-s001.xlsx-Sheet_1-Supplementary_Table_5_Correlation_analysis_between_metabolism-related_DEPs_in_serum_and_clinical_characteristics_of_plateau_subjects
Genes (36): CHRDL2, APLP1, APEX1, CANT1, KLK10, ANGPT2, CCDC80, SNAP23, NECTIN2, ALDH1A1, SOST, SUMF2, CTSH, LRP11, CD2AP, CA13, VCAN, CD164, TINAGL1, NPDC1, CRKL, GAL, ANGPTL1, ENO2, SDC4, GHRL, TYMP, QDPR, FAM3C, NADK, THOP1, DPP7, FBP1, SERPINB6, ANXA11, RNASE3

Column: PHY2-12-e70091-s004.xlsx-Supplementary_Table_1-Supplementary_Table1_Detection_targets_of_the_Olink_Target_92_Metabolism_Reagent_Kit
Genes (91): ADGRG2, NQO2, CHRDL2, MEP1B, CCDC80, ADGRE2, RNASE3, QDPR, APEX1, CRKL, THOP1, ROR1, METRNL, NOMO1, NPDC1, REG4, BAG6, ENO2, CDH2, COMT, TINAGL1, CANT1, PILRB, CD79B, DPP7, SIGLEC7, VCAN, NECTIN2, RTN4R, SERPINB8, DDC, SSC4D, TYRO3, S100P, ANXA4, CD164, APLP1, GLRX, TXNDC5, CD2AP, CLMP, NPTXR, ENTPD5, ARG1, TFF2, CLUL1, FCRL1, SOST, FKBP4, GHRL, ANXA11, CDHR5, CA13, KYAT1, ENPP7, SUMF2, SEMA3F, ANGPTL1, ITGB7, USP8, LRP11, CTSO, AHCY, TSHB, DIABLO, DAB2, KLK10, SERPINB6, LILRA5, GRAP2, HDGF, ANGPT2, CLEC5A, NADK, GAL, CTSH, MCFD2, FAM3C, IGFBPL1, TYMP, ALDH1A1, CD1C, ANGPTL7, ACP6, SNAP23, SDC4, LRIG1, FBP1, CLSTN2, PAG1, PPP1R2
